Gene lists read by software from the paper's tables and supplementary files (Rummagene). Names were converted to human gene symbols, whatever the organism studied; row order is not kept.

Genes (146): UBASH3A, MPEG1, FCRL3, KLHL6, SASH3, P2RY13, IGSF6, SLAMF7, SCUBE1, AOAH, TRPV2, SELL, ITGAL, CXCR6, CCR2, P2RY10, CD37, CASQ1, PLA2G2D, CCL5, RIPOR2, CD33, TREM2, HK3, CD79B, PRKCB, BTK, IL12RB1, SLAMF1, IGLL5, FCRL5, WAS, TBC1D10C, CD300LF, TREML1, PRAM1, CD8A, ZNF831, CERKL, SELPLG, PYHIN1, TRAT1, CD28, CD1B, CD3D, MYO1F, JAKMIP1, IL16, SLA, CD27, GZMM, CD1E, SIGLEC1, CD5, RASAL3, FUT7, TLR10, PLD4, KCNA3, CD72, PTGDS, CXCR3, CD48, KLRC2, ARHGAP15, WDFY4, RCSD1, CXorf65, ITK, CD40LG, PIK3R5, IL10RA, FGL2, IL12B, CD19, CRTAM, CD79A, LILRB1, LAX1, LILRB4, ICOS, PSTPIP1, SH2D1A, TLR7, CELF2, CCL19, TIGIT, THEMIS, LCP2, GRAP2, SCML4, BTLA, CXCL9, IKZF1, CST7, CD3G, ARHGAP9, PEAK3, LY9, CD3E, GZMH, TIFAB, RETN, SLAMF6, SNX20, CHIT1, P2RX1, JAML, LILRA4, CLEC4E, DOCK2, PTPRC, PLA2G7, RAB33A, ITGAD, P2RY8, CD1A, CCR7, FPR1, HAVCR2, SPOCK2, SIT1, ABCB1, CTLA4, JCHAIN, SPIB, GNG8, LTA, TMIGD3, RASGRP2, RHOH, CCR4, CD2, ITM2A, TESPA1, CYTIP, SCIMP, GPR171, SIRPG, TIMD4, FERMT3, NFAM1, CD1C, PILRA, IL21R, ITGB2
Column: aging-11-102429-s001..docx-0-Table_2_Relationships_between_intersection_genes_and_overall_survival_of_cervical_squamous_cell_carcinoma
Caption: among the 384 intersection genes, 149 were predictive of overall survival (P < 0.05) (**Supplementary Table 2**)

Genes (268): ARHGAP9, FGL2, DOK2, ITLN1, SRGN, SPN, SASH3, CD86, CCL5, GIMAP7, CLEC10A, ITGAD, PIK3CG, SNX20, MZB1, C1QA, LYZ, LCP1, FCER1G, ICOS, ITGAX, IL7R, CD4, AOAH, CSF1R, SH2D1A, ABI3, CCL14, CRTAM, PDE6G, CCL13, IGLL1, IKZF1, VCAM1, CD84, CXCR3, PILRA, KLRC2, P2RY13, TNFRSF13B, SERPINA1, CD40LG, WAS, HLA-DQB2, IFNG, CD48, MS4A1, SPI1, HLA-DQA1, PRF1, TYROBP, FCGR3A, CD72, TNFRSF9, FCGR2B, ITGAM, BTLA, LTA, TLR7, CD79B, IL12RB1, CD300LF, TLR8, TIGIT, BCL2A1, SELP, FCAR, CD19, TLR10, KLRD1, CCR5, CD52, LAPTM5, CCL19, APBB1IP, TNFSF13B, EBI3, MS4A7, SLCO2B1, GZMB, NFAM1, CTLA4, P2RX1, JAML, PSTPIP1, GZMH, PTGDR, CD8A, GIMAP5, CD2, JCHAIN, HAVCR2, LILRA4, ARHGAP15, CCR4, CXCL9, MRC1, CD1B, GAST, TREM2, PTPRC, MARCO, PRKCB, KIR2DL1, TRAT1, IL16, UBASH3A, PMCH, CD5, RETN, GZMK, GIMAP1, IGSF6, C1orf162, NLRP3, FPR3, CD79A, LCP2, COL4A4, PLA2G7, CD27, CD53, CXCR6, CCR2, CCL21, SIRPB1, CYBB, BTK, GIMAP6, PIK3R5, IL27, APOC1, COL4A3, P2RY10, PIK3R6, GPR65, MS4A6A, LTF, FCGR1A, SELL, CD1E, SELPLG, FERMT3, CCR1, MCF2, LY9, CXCL10, MYO1F, LILRB1, ADORA3, CD33, CD3E, MS4A4E, CCL4, FCN1, LAIR1, PTGDS, P2RY12, SAMSN1, CD96, GRAP2, C1QB, CCR7, MSR1, FLT3, WDFY4, CD1C, CD1D, CCRL2, TMEM176A, IL9R, CD3G, TMEM176B, TESPA1, TNFRSF17, EVI2A, CLEC4E, CLEC4A, RHOH, GNG8, MNDA, ITGAL, GPR183, FPR1, BLK, CHIT1, RGS1, CD22, IGLL5, LY86, AQP9, CD180, P2RY8, GFRA2, CCL18, FPR2, CYTIP, CCR8, SIRPG, IL2RA, MPEG1, IL12B, GPR18, CLEC4D, FCRLA, RNASE6, SLAMF6, CD163, TREML1, ABI3BP, SLAMF7, LAG3, IRF8, LILRB2, GMFG, ADA2, KIR3DL2, ITK, SIGLEC14, CD3D, WIPF1, EOMES, TBXAS1, SLA, C1S, VSIG4, HCST, FUT7, RNASE2, CST7, IL10RA, CCL23, GIMAP8, C1QC, THEMIS, IL21R, CD1A, KIR2DL3, GIMAP4, ALOX5AP, LY96, AIF1, RASGRP2, PLA2G2D, GNGT2, ITGB2, APOC2, IL2RG, ICAM3, DOCK2, FOLR2, SLAMF1, C3AR1, MS4A4A, CD28, TCL1A, NKG7, NCKAP1L, CORO1A, EVI2B, GPR174, LILRB4, SLA2, KIR3DL1, SIGLEC1, BIRC3, TBX21, APOE
Column: aging-11-102429-s002..docx-0-Table_1_Connected_nodes_of_intersection_genes_in_the_protein-protein_interaction_network
Caption: and 44 nodes, respectively. The connected nodes for each intersection gene are listed in **Supplementary Table 1**

Paper: PMC6914434
